Paper: PMC13656748
Gene lists read by software from the paper's tables and supplementary files (Rummagene). Names were converted to human gene symbols, whatever the organism studied; row order is not kept.

Column: mmc5.xlsx-A549_kinase_8h-Kinase; mmc5.xlsx-A549_kinase_16h-Kinase; mmc5.xlsx-A549_kinase_24h-Kinase; mmc5.xlsx-MRC5_kinase_8h-Kinase; mmc5.xlsx-MRC5_kinase_16h-Kinase; and 1 more
Genes (272): MAP3K10, CSNK2A1, TSSK6, TNIK, FAM20C, CLK2, HIPK2, MARK4, HASPIN, MKNK1, MASTL, NUAK1, CDKL5, GAK, CDK9, RPS6KA5, TLK2, OSR1, RIPK4, NLK, CLK1, MAP3K15, MTOR, EIF2AK4, MAPK8, MAP3K19, DYRK2, CDK1, SRPK3, BUB1, ACVR2A, PRKACA, PDK1, NEK8, PRKCE, AAK1, PIM3, GRK2, ACVR1B, MELK, DCLK2, MAP3K11, STK10, IKBKB, CDK15, GSK3A, MAPK7, MAP3K9, DSTYK, MYO3A, EEF2K, AKT2, NUAK2, RPS6KA4, PRKCD, CAMKK1, MAPK1, CDC42BPB, PRKCA, ERN1, CILK1, SRPK2, DAPK1, BMP2K, WNK3, MAPK11, BMPR1B, TTBK1, TP53RK, GCK, NEK11, ROCK1, STK24, MARK3, DYRK4, SGK3, RPS6KA3, MAP3K2, PRKCG, MAP3K6, BMPR2, DCLK1, VRK2, MAPK10, DYRK3, CDK13, SMG1, WNK1, PAK3, GSK3B, TRPM6, MAPK3, MAPKAPK2, NEK3, TGFBR1, HIPK3, STK3, MAP4K5, DYRK1B, BRAF, RPS6KA1, PRKCI, CDK6, PKN1, NEK5, NEK6, PASK, NEK1, STK11, MAP3K5, SNRK, PLK1, CAMK2A, PRKDC, EIF2AK3, BRSK1, IRAK1, GRK1, EIF2AK2, MYLK3, MOK, NEK7, MAP2K5, SIK2, DAPK2, PAK6, GRK3, SBK1, PKN3, ROCK2, GRK6, MARK1, PRKX, CDK3, SGK1, MYLK2, VRK1, CHEK1, MAP4K1, WNK2, CDK7, CDK10, AKT3, MAP2K1, ULK1, ATR, MYLK4, BRSK2, CAMK1D, BMPR1A, STK25, CDKL2, MARK2, TBK1, PKD1, PLK3, PHKG1, TSSK3, ACVR1C, PRKACB, TSSK4, NIM1K, CDK12, PLK4, RPS6KB2, CDK5, STK32B, GRK7, TTK, MAPKAPK5, MAP2K2, CAMK2D, CDK14, MAP4K4, HIPK4, CDK19, AKT1, TGFBR2, CAMK1G, CHEK2, TSSK1B, RAF1, WNK4, ULK3, DYRK1A, RPS6KA2, ACVR2B, PIM2, PLK2, ATM, CLK3, TAOK2, MAPK9, CDKL1, CAMKK2, NEK9, MAP3K1, CLK4, ACVR1, CDC42BPA, PIM1, PAK4, NEK2, CDK17, MOS, RPS6KB1, MAPKAPK3, TRPM7, CDK8, RIPK2, CDK4, TSSK2, LATS1, IKBKE, MAP3K3, MAPK15, GRK5, STK17A, PHKG2, PBK, CDK2, NEK4, CSNK2A2, CAMK2G, TLK1, GRK4, SRPK1, TTBK2, AURKA, MINK1, STK16, CHUK, CAMK4, LATS2, LRRK2, CDK16, UHMK1, ULK2, EIF2AK1, PRKCB, IRAK4, DAPK3, STK38L, SLK, PAK2, PAK1, PINK1, SIK3, RIPK1, PRKG1, MYLK, MAP3K21, BCKDK, PKN2, HUNK, MKNK2, CAMK2B, MYO3B, MAK, STK26, CDK18, STK32C, PAK5, PRKG2, MAP3K20, HIPK1, RPS6KA6, STK33, MST1, RIPK3, PKD2, CDC7

Column: mmc5.xlsx-A549_kinase_8h-Gene_Name; mmc5.xlsx-A549_kinase_16h-Gene_Name; mmc5.xlsx-A549_kinase_24h-Gene_Name; mmc5.xlsx-MRC5_kinase_8h-Gene_Name; mmc5.xlsx-MRC5_kinase_16h-Gene_Name; and 1 more
Genes (311): MAPK14, ERN2, HASPIN, DYRK4, NEK6, STK24, CAMKK1, HIPK1, CSNK1A1L, CAMK1D, MYLK, GRK3, PRKACB, MYO3B, VRK2, CDK8, NEK2, MAPK11, CDK5, PHKG1, PRKAA1, WNK3, GSK3A, DYRK1A, NEK5, PAK6, ROCK2, BRSK1, CDK14, RPS6KA1, DYRK3, IRAK1, PRKCI, MAP4K3, GAK, CDK9, PRKCA, WNK1, PRKACG, PLK4, CDKL5, MARK4, MAPKAPK5, ULK1, FAM20C, MYLK4, DYRK2, STK10, AURKC, ACVRL1, MAPK8, CIT, CHUK, EIF2AK2, MAP3K2, PLK3, GRK6, PKN2, CDKL1, MAP2K5, PDK1, TAOK3, HUNK, RPS6KB2, CSNK1E, GSK3B, PLK1, PRKX, CILK1, PAK3, RAF1, BUB1, EEF2K, RPS6KA6, NLK, SIK3, IRAK4, NEK11, ACVR1C, CAMK2A, TTBK1, PRKDC, WNK2, SIK1, NIM1K, CDK6, CDC42BPB, RPS6KA5, SNRK, CLK1, MOK, CDK2, MAPK7, STK38L, ATM, STK32C, PLK2, STK17A, MARK2, SGK3, SMG1, MAP3K5, CLK3, PRKCG, ULK2, MASTL, MAP3K8, MKNK2, DYRK1B, CHEK2, CDK13, PAK2, PRKAA2, CAMK2D, DAPK1, ACVR2B, IKBKB, SRPK3, MAP3K7, PRKCH, CDK4, NEK1, MAPK10, DCLK2, PIM3, VRK1, BRAF, DSTYK, TAOK2, EIF2AK4, MAP3K19, ATR, MAP3K3, ROCK1, CDK17, AURKB, MAP4K2, AKT2, PASK, STK32B, CSNK2A2, CDK18, LATS1, MAP3K21, STK33, NEK4, ALPK1, LRRK2, MAP2K2, CDK10, AKT3, STK4, CDK16, MAPKAPK2, CAMKK2, MAP3K10, DCLK1, MAP4K5, MKNK1, CSNK1G2, ERN1, MAPKAPK3, NEK9, MAP3K15, CAMK4, MAP4K4, STK26, ACVR2A, PAK1, ACVR1B, HIPK2, CDK15, MAPK3, SIK2, PRKCZ, CAMK2G, TSSK2, TLK2, STK39, DMPK, UHMK1, PRKCB, STK25, ACVR1, PBK, CSNK1D, PAK5, GRK1, MTOR, CDK12, MAP4K1, RPS6KA4, CDC42BPA, PRKACA, LATS2, MAP3K9, RIPK4, CHEK1, MOS, STK38, RIPK2, PKN1, TGFBR2, PRKCE, IKBKE, SRPK2, TTBK2, PHKG2, STK11, MAPK1, CAMK1G, MAP3K12, NEK3, HIPK4, SGK1, WNK4, PRKCQ, CLK2, TSSK3, AURKA, SRPK1, NUAK2, STK3, MAPK12, BMPR2, MAPK13, PRKD3, EIF2AK1, TP53RK, PRKG2, BRSK2, TGFBR1, PRKD2, PNCK, MARK1, RPS6KA3, CAMK1, MAP3K14, CLK4, CDK7, NEK8, BMPR1A, MAPK9, HIPK3, MARK3, CSNK1A1, MYLK2, CDK3, CDC7, TRPM7, MAPK15, PRKCD, ULK3, GRK5, PRKG1, PDPK1, TLK1, MAK, CDK1, PRKD1, RPS6KB1, CSNK1G3, SBK1, PIM2, TBK1, TNIK, MYO3A, BMP2K, STK16, PAK4, TSSK6, BCKDK, GRK4, RIPK3, RPS6KA2, DAPK2, MAP3K11, TSSK1B, CAMK2B, CSNK1G1, TSSK4, PKN3, TTK, PDK4, PIM1, EIF2AK3, TAOK1, AKT1, OXSR1, CSNK2A1, CDK19, PINK1, MAP2K1, MAP3K1, RIPK1, AAK1, MINK1, MELK, MAP3K20, DAPK3, CDKL2, PRP4K, SLK, MYLK3, TRPM6, NEK7, NUAK1, GRK7, GRK2, MAP3K6, BMPR1B
